Paper: PMC12634868
Source: Rummagene, which extracts columns of genes from supplementary tables. Genes are given as human symbols even where the study used another organism, and not in the table's order.

Column: main.nxml-Table_1-Antibodies
Genes (14): ANKRD1, ARID1A, BIRC5, CCN1, CCN2, KRT19, MUC1, MUC2, MUC5AC, PBRM1, PDX1, SMARCA2, SMARCA4, SOX9
